Paper: PMC4905960 (part 1 of 2)
Source: Rummagene, which extracts columns of genes from supplementary tables. Genes are given as human symbols even where the study used another organism, and not in the table's order.

Column: fphar-07-00162.nxml--Hs_symbol
Caption: Table **1**  Differentially expressed genes common to the five hypertrophic cardiomyopathy (HCM) transcriptome datasetsGSTK1CTGFMYH7POSTNRTN4
Genes (5): MYH7, GSTK1, CCN2, POSTN, RTN4

Column: Table_3.XLSX-Co-expression-Table_S3-1_Gene_pairs_co-expressed_in_the_functional_interaction_networks_related_to_the_five_common_DEGs
Caption: 2014. The networks related to the five common DEGs are shown in Supplementary Tables **S3-1–S3-6**  Click here for additional data file
Genes (17): PDZRN3, ADIPOQ, TGFBR3, CCN2, RTN3, ACTR1B, UQCRC1, RETREG1, COL1A2, CCN1, COL3A1, ACTA2, UQCRC2, ARHGDIA, FBLN1, TGFBI, IGFBP7

Column: Table_3.XLSX-Co-expression-Unnamed_1
Caption: 2014. The networks related to the five common DEGs are shown in Supplementary Tables **S3-1–S3-6**  Click here for additional data file
Genes (16): POSTN, RTN4IP1, PDZRN3, UQCRC1, GSTK1, TGFBI, CCN1, MYH7, CCN2, ARHGDIA, FBLN1, RTN4, IGFBP7, COL3A1, ACTA2, TGFBR3

Column: Table_3.XLSX-physical_interaction-Table_S3-2_Gene_pairs_with_physical_interaction_in_the_functional_interaction_networks_related_to_the_five_common_DEGs
Caption: 2014. The networks related to the five common DEGs are shown in Supplementary Tables **S3-1–S3-6**  Click here for additional data file
Genes (10): ADIPOQ, FBLN1, RTN3, RTN4R, UQCRC2, RTN4IP1, LINGO1, COL1A2, IGFBP7, UQCRC1

Column: Table_3.XLSX-physical_interaction-Unnamed_1
Caption: 2014. The networks related to the five common DEGs are shown in Supplementary Tables **S3-1–S3-6**  Click here for additional data file
Genes (6): RTN4, CCN2, GSTK1, RTN4R, UQCRC1, TGFBI

Column: Table_3.XLSX-Pathway-Table_S3-4_Gene_pairs_involved_in_the_same_pathways_in_the_functional_interaction_networks_related_to_the_five_common_DEGs
Caption: 2014. The networks related to the five common DEGs are shown in Supplementary Tables **S3-1–S3-6**  Click here for additional data file
Genes (8): RTN4R, TGFBR3, ACTR1B, LINGO1, UQCRC2, ARHGDIA, CGN, ACTA2

Column: Table_3.XLSX-Pathway-Unnamed_1
Caption: 2014. The networks related to the five common DEGs are shown in Supplementary Tables **S3-1–S3-6**  Click here for additional data file
Genes (6): RTN4, CCN2, MYH7, LINGO1, UQCRC1, RTN4R

Column: Table_3.XLSX-co-localization-Table_S3-5_Gene_pairs_co-localized_in_the_functional_interaction_networks_related_to_the_five_common_DEGs
Caption: 2014. The networks related to the five common DEGs are shown in Supplementary Tables **S3-1–S3-6**  Click here for additional data file
Genes (8): CCN1, ACTA2, IGFBP7, UQCRC1, COL1A2, UQCRC2, FBLN1, COL3A1

Column: Table_3.XLSX-co-localization-Unnamed_1
Caption: 2014. The networks related to the five common DEGs are shown in Supplementary Tables **S3-1–S3-6**  Click here for additional data file
Genes (10): MYH7, UQCRC1, TGFBR3, POSTN, FBLN1, ACTA2, CCN1, CCN2, COL3A1, IGFBP7

Column: Table_3.XLSX-shared_protein_domains-Table_S3-6_Gene_pairs_with_shared_protein_domains_in_the_functional_interaction_networks_related_to_the_five_common_DEGs
Caption: 2014. The networks related to the five common DEGs are shown in Supplementary Tables **S3-1–S3-6**  Click here for additional data file
Genes (11): LINGO1, TGFBI, ACTR1B, CGN, RETREG1, UQCRC2, RTN3, COL1A2, IGFBP7, COL3A1, CCN1

Column: Table_3.XLSX-shared_protein_domains-Unnamed_1
Caption: 2014. The networks related to the five common DEGs are shown in Supplementary Tables **S3-1–S3-6**  Click here for additional data file
Genes (12): MYH7, ACTA2, UQCRC1, ADIPOQ, IGFBP7, CCN2, RTN4, RTN4R, CCN1, POSTN, RTN3, COL3A1

Column: Table_3.XLSX-Score-Table_S3-7_Score_of_genes_in_the_functional_interaction_networks_related_to_the_five_common_DEGs
Caption: 2014. The networks related to the five common DEGs are shown in Supplementary Tables **S3-1–S3-6**  Click here for additional data file
Genes (20): TGFBI, RTN4R, ADIPOQ, LINGO1, RETREG1, RTN4IP1, ACTA2, COL1A2, UQCRC1, PDZRN3, CCN1, CGN, RTN3, FBLN1, UQCRC2, ARHGDIA, COL3A1, IGFBP7, ACTR1B, TGFBR3

Column: Table_1.XLSX-Myh6-R403Qd50-Unnamed_1
Caption: Japan. The list of DEGs in each HCM model is shown in Supplementary Tables **S1-1–S1-5**  Click here for additional data file
Genes (965): PPP3CA, BCKDHA, PRMT1, CHP1, ESF1, PAK2, FBP2, MYL12A, RAB11FIP5, SCARB1, COX4I1, TAGLN, MTM1, SLC4A3, ID1, PPTC7, MMUT, ESD, COL3A1, RAPSN, DAD1, LAMA4, APOBEC2, FXYD1, SMARCA4, LDHA, ANXA1, ALAS1, FBXO3, DNAJC8, UGDH, PLEKHA1, ITPKB, MPC2, RAD23A, VBP1, CACUL1, ADK, VCL, ARHGAP21, AKT1, LSM7, ACSS1, ZMYND11, WFS1, LUC7L, DNAJA3, CSRP1, SKP1, GSTM5, DDX21, PLS3, SNX4, EEF1D, NPEPPS, ADRB1, PSME1, REX1BD, SCN1B, PSMA3, SAR1A, TMEM11, DPF2, RNF11, PNKD, H1-2, TMED2, REEP1, DNAJC2, PSMC3, ANXA2, MBD6, CDC37, TCEA1, SGPL1, ATF5, ECH1, KDR, MYBPC3, HK1, CNBP, PSME4, SLC6A6, ALG3, CCNG1, MKRN1, HNRNPA2B1, ACTA1, COL5A2, DNAJB9, ADSS2, EIF3K, AGTRAP, CLIP4, GPI, SLC38A2, ECHS1, PHLDA1, IRX3, RAB28, SUDS3, HSP90AA1, HSPA8, UGP2, SOD1, FH, MED28, HSPG2, MID1IP1, MATR3, PTGES2, RGCC, NOTCH3, VAMP3, MLF1, LAMP2, SCD, PRDX1, APBB1, PMP22, TUBA4A, ZNF706, EIF3B, MRPL24, SNRPB, SSR3, COMMD1, PTTG1IP, COA3, HEXA, DNTTIP2, DCAF8, WBP2, SEC16A, FBLN2, PSMD3, MYH7, SSX2IP, MXI1, ACYP2, TAF1D, PSMB1, DDOST, RETSAT, VPS29, IGBP1, AMZ2, FSCN1, LAMP1, RIC8A, STAB1, BCL6B, NONO, LEPROT, MLYCD, TP53, PRPS1, PSMA6, GTF2I, NDUFB2, IVNS1ABP, COL6A2, OGFR, F2R, MRPS11, GHITM, MRPL30, TEX261, PTDSS1, GANAB, BAZ1B, EZR, NDUFA9, USP10, GPX3, G3BP1, RAB10, SUMO1, SVIL, FGF1, COPA, PPA2, CSF1, SLCO3A1, CYFIP2, TOMM7, CLCN3, SCAMP1, GTF2A1, AAK1, ELOC, VPS37C, IFT81, SERPING1, FBLN1, INPPL1, IRGM, MRPL52, FOXO3, CBX6, DEK, GYS1, CMC2, EFNB3, PHLDB1, NFIC, PDK4, MAPK8, CDH13, EMC2, SMPD1, THBD, RNF13, HLA-A, PARK7, TIMCC, IMMP1L, TSC22D4, DCAF13, NUDT3, SRRT, ELAVL1, SLC61A1, LAMTOR5, ENAH, ZMYM4, PMPCB, NUCLEOLIN, PKP4, PSMD9, TXN2, USP4, CEP350, PTPA, MRPL37, RAB9A, PPM1A, PHKA1, CAPZA1, RPL3, ANAPC4, RPL13A, NR1D2, IGF2, CAVIN2, STARD3, ISYNA1, LCLAT1, CD9, KIF5B, LGALS4, PSMD13, CLPP, RPL7, GBP2, ZFTRAF1, JARID2, HADH, WASHC3, NDE1, BNIP3L, DYNLL1, ST13, DNAJC15, CDC26, GOLGA4, ASXL1, ACLY, SLC27A1, SNRPD2, FBXW5, PDCL3, ANGPTL2, SYF2, TSFM, CTDSP2, SEC31A, MSN, BPNT2, ERH, AP2A1, DLG1, HP1BP3, PGM1, FAM3C, YWHAG, KLC4, P4HA2, METTL18, KLHDC2, LRP1, HNRNPH1, RFK, TNPO2, RPL5, ARL8B, IDH2, LRBA, MAGOH, TMEM123, DAZAP2, UQCC1, EID1, AK4, CNPY2, FAM8A1, ISOC1, RYR2, TSPAN7, RAB5IF, ELOF1, POLR1E, CAPN2, MAPK1, GAA, TIMP3, PSAP, ARPC1A, HTRA2, USP19, VAPA, RRAD, KAT7, ACTA2, PPP2R1A, OAZ2, PPP1CB, UBE2O, AP1AR, FTO, DDX17, ART3, BCKDK, MAP3K5, POLR2E, GAB1, LRG1, EIF3M, ART1, H2AZ1, DHX30, NDUFA6, IRF2BP1, HDAC5, XPO6, TOP1, CUL4A, DYNLL2, LMF1, U2AF2, TIPRL, TMEM129, DNAJC7, RRAGA, CCT4, RPS19, RPL10A, MFHAS1, RNASEH2B, NRDC, SS18L2, PABPN1, MRPS15, EEF1A1, VPS52, NUCB1, SLC11A2, EIF4B, MRPL13, LYZ, RPL13, CSNK1D, TNXB, GADD45A, MRPL48, SF3B5, SOX4, RBM38, EIF3G, TUBB2A, EDF1, DNAJB2, NAXE, ACADM, AGL, CACNA1C, SRSF2, SLMAP, PDPK1, DCTN1, HSPA4, NDUFV1, GTPBP2, LMAN2, PRUNE1, RPS27A, SMS, TTC17, BTF3, TMEM150A, WWC2, CAPZA2, CEACAM1, FAH, MYL4, FLII, SELENBP1, ATP11A, ULK1, MRPL50, MECP2, QNG1, MAX, CMTM8, PSMA1, ICE1, UBE2D3, RTN4, MARK2, FBXO21, ITSN1, MRPL3, SOCS2, SNX2, ROMO1, PSENEN, EEF1A2, TPGS2, MAPRE1, WBP11, AKT1S1, CIC, HDLBP, MRPS21, ARPC3, FASTKD4, BZW1, PTPN1, MAP7D1, BAG6, ARPC2, ATP5MC2, CYBC1, DNAJB4, IGF2R, CXCL12, RPL21, FAM162A, ARF5, TNNT1, APBA3, KLHL21, SREBF1, POLR2K, NCOR2, GBP4, TMEM179B, TRAPPC2L, MIEN1, USP38, NPC1, COL4A2, NR1D1, STAT5A, UQCC2, RO60, AAMP, GLRX3, IFI16, SLK, SLC25A5, SPARCL1, UCP3, HELB, UQCRC1, ENG, KCNK3, STK38, MAP1LC3B, PDCD6IP, GABARAP, PRKACA, SPPL3, LUM, RPS26, ACTB, TPP1, PREPL, SLIRP, TSPAN9, R3HDM1, C1QB, CLTB, RHOA, S100A6, DPT, STRN3, AP1M1, CCNG2, EBF3, IL6ST, PKD1, ANAPC11, GNA13, CMAS, PLP2, BLTP2, NEO1, PSMC6, UBXN6, KIF1C, EMP3, NSUN4, CSF1R, MORF4L2, CARD19, NEDD8, C6orf136, CHMP2A, RPS10, CTSS, SARNP, PSMA7, PKM, TRIR, RPS4Y1, SP3, KMT5A, CRAT, YLPM1, MAGED2, TEF, CRIP1, EIF2B5, SF3B6, CIDEA, COMT, WIZ, NCOR1, DDX3X, ITGB1BP1, SEC61G, NRP1, DSTN, WDR81, TUBB6, MIDN, MGAT1, DCN, NPM1, GPX4, OGDH, C12orf57, ANKRD17, UCK2, CDK2AP1, TIMM13, ZNF644, ART5, CHPT1, ZDHHC5, CASQ1, NSA2, ARL2, MRPL38, KLF10, DAG1, NKX2-5, PRKCD, PPIF, FKBP4, CLU, STEEP1, NACA, B4GALT1, RHOB, PSMB8, SIDT2, PSMC1, SMPDL3A, ATAD1, TIE1, CARM1, MYPOP, USP2, RPS7, AP1S1, LLGL1, TAB2, DLD, ZMIZ2, DNAAF5, RTRAF, SAR1B, EI24, UBL3, LSM3, DRAP1, APP, H3-3A, SUMO3, AMMECR1L, TNPO3, NDUFS6, CTNND1, LIMCH1, PDXK, IL13RA1, RPS5, CCN2, HDAC6, MAP2K5, ANKH, ATP6V0B, ANXA6, GFM1, ADORA2A, DNM1L, S100A1, PSMB5, AKAP1, IDUA, XDH, ATP1A2, RANBP1, GPC1, PDCD7, PNO1, SMAP2, CCT5, CEBPB, ZBTB16, USE1, PAIP2, MEOX2, GATA6, MYADM, CRYAB, ETFB, TRIM11, ARF4, ARFRP1, SGCB, CST3, DOCK5, COL4A1, XIRP1, TUBA8, B2M, SEC24C, RHOJ, EPB41, ATP5F1D, YIPF5, MRPS34, PKIA, H2BC1, CPT2, CCNI, EIF4A3, DHRS4, CAVIN1, HYPK, COX7A1, HGS, AKT2, HINT1, PABPC1, MTIF2, YTHDF1, CLTA, ATP1A1, METTL9, TSC2, TXNDC9, CIAO2A, JUP, CEBPD, WWTR1, GSTM3, PTP4A1, ADCY6, BAG3, SNAPIN, EMD, DR1, CES1, UNG, LGALS1, BPGM, FGF13, MAP3K1, ERO1A, HERC1, CAPZB, SRSF3, RPS15A, STOM, CBX5, GAPDH, KIF1B, ATP6V0C, HK2, FKBP7, LYPLA1, GSK3A, PFN2, RPL6, EEF1AKMT1, TOMM70, TMEM160, CORO1C, ATP5IF1, JUND, CAT, VAMP2, EPN1, AP2A2, FKBP8, FZD4, DLST, GNAO1, PSMB3, RPL27A, LPIN1, ALDOA, TIMM8B, NOMO1, LPGAT1, MYL1, STAT3, GDI2, COQ10A, SPIN1, MCM3AP, SUGT1, NFKB1, CD93, TMX2, HIGD2A, ALDH1A1, NDUFB8, FTH1, ENTPD4, EMP1, DCAF1, RPS12, APOE, DSG2, ZNF292, MRPL58, PLPBP, CGGBP1, GHR, GSTK1, SLC9A8, MAPK8IP3, SH3BGRL, GNB1, NDFIP1, TXNDC17, SLC25A20, ING4, COL1A1, TAPBP, POSTN, TANGO2, PURA, MCRIP1, EIF4A2, RNF4, ETF1, MEF2D, FKBP10, MRPL36, BCKDHB, CISH, TIMM10B, DNAJB6, SLU7, RCAN1, ALPL, TBCA, PNPLA2, TPRG1L, SGK1, ATXN2, MSL1, EIF1AY, SLC4A7, BAG1, PDIA3, RPIA, SAMM50, HDGF, PDCD5, SBNO1, FAHD1, ARL6IP5, THRA, HPCAL1, COL6A1, NFIX, OGN, MRPL39, NPPA, MAEA, CALU, STAT1, ALDH2, SSU72, SHROOM3, AQP1, CMIP, PYGM, SERPINB6, KPNA3, APLP2, MRPL20, SPNS1, TYROBP, PIM1, GTF3C1, ARL2BP, RFLNB, PPP3R1, MFSD1, IARS1, BECN1, RPS6KA2, UBA2, CLPTM1, UBA1, C11orf98, PLA2G12A, NFIB, ARHGEF7, HDAC7, MRPL35, IP6K1, MAPK14, MRPL40, ZFAND5, HGSNAT, HSPE1, SDHC, FKBP2, ZZZ3, REEP5, CS, ABHD16A, PEX14, MYOM2, SORBS1, VTI1B, THRAP3, ARL3, MIF4GD, FRMD6, CHD1, CTSD, GCSH, MRPS7, COPS3, MEPCE, DFFA, ADIPOR2, ACTN4, ATP6V0A2, PI4KA, MRPL12, CNOT1, PRKACB, EIF3J, PSMB10, LDAF1, MTX2, ID3, MRPL27, TAX1BP3, PLEKHO1, RTN3, PTGDS, ACYP1, PCCB, CBFB, UNC119B, FASTK, RBMS1, CIAO1, RBM3, SMC6, SPTSSA, GATD3, CLIC4, DDX6, KCNH2, MORF4L1, SIPA1L2, PPIA, USP34, ANKRD1, UBXN1, SPTLC1, VAPB, YIPF3, KDM6A, SELENOK, LTBP4, MBNL1, SQSTM1, RPL7A, DGAT1, MIA2, ATP6V0E1, HUWE1, LMO4, MFN1, PSMD11, LPL, CA14, NAV2, PLXND1, CPE, TAF9, ANKRD10, MGP, MFGE8, RGS5, FOXRED1, BTBD1, GATA4, DYNC1H1, FERMT2, COQ7, COL5A1, SLC12A7, NDUFA10, LDHB, HIF1A, RMND5A, ZBTB22, SEC61A1, UBR4, DLAT, KLF9, KMT2A, SYK, CD164, FCF1, SLC35H1, SLC44A2, CXXC1, PNP, KGD4, PGRMC1, MTDH, SWI5, KCNA5, BACC1, WSB2, SBF2, BCL2L13, RAD23B, ARL1

Column: Table_1.XLSX-Tpm1-E180G-Unnamed_1
Caption: Japan. The list of DEGs in each HCM model is shown in Supplementary Tables **S1-1–S1-5**  Click here for additional data file
Genes (118): NCAM1, MGP, ANGPT1, ADAMTS20, MYBPC2, PDP2, HSPA1L, SLC24A2, LBP, COL1A1, MFAP5, XIRP2, SVEP1, FGL2, CHI3L1, BGN, CYP2B6, CABCOCO1, VCAN, CHODL, CES1, FBN1, SCN4A, PAMR1, ENPP3, SERPINF1, CFH, COL3A1, ADRA1A, GNAO1, CASQ1, LGI1, SLITRK4, CCN2, SERPING1, AEBP1, TGFB2, PFKFB1, IL15, STAR, AHNAK2, COL6A5, FSTL1, ABHD18, SCN4B, PI16, ITIH2, CTSK, ERRFI1, TGFB3, TNMD, P3H2, TIMP1, SYNDIG1, SLC2A12, LOXL1, COL12A1, CISH, MYH7, SLC36A2, MMP14, CMKLR1, CRISPLD1, POSTN, NMRK2, SERPINE2, DIO2, CCDC80, RCAN1, PDGFRL, NPPA, COMP, OLFML3, RBFOX1, CALHM5, APOD, PAH, CILP, MAOB, AHSG, FRZB, SLC38A1, RTN4, SERPINA3, KCNJ3, THBS4, RYR3, GSTK1, MEOX1, ADAMTSL2, LUM, MYLK4, MMP2, THBS1, FMOD, FAH, SFRP1, ITGBL1, FBP2, TMOD4, LTBP2, FETUB, COL8A1, NOX4, UCHL1, SERPINE1, COL1A2, DPYSL3, C3, TTLL7, RGS18, AMY2A, IGFBP6, GASK1B, TMEM100, VGLL2, RBP1, COL14A1

Column: Table_1.XLSX-Pln-KO-Unnamed_1
Caption: Japan. The list of DEGs in each HCM model is shown in Supplementary Tables **S1-1–S1-5**  Click here for additional data file
Genes (863): CH25H, ADRA1B, CPT1C, C6orf89, BEND6, ANKRD13A, HEXIM1, KIAA1755, ZC3H14, CNN1, NR4A1, ANKRD33B, ABTB3, SPRY1, FASTKD2, PGAP1, TMEM116, C16orf54, NIPSNAP2, FAM13C, BCAR3, OR2AG1, PCP4, HDC, CIMIP7, NRG3, FBXW4, POSTN, KLHL32, ADIPOQ, BAZ2B, HLA-A, NUP62, KRCC1, NAA50, SHROOM3, PTPN21, SUN1, EHD4, ASL, NDST3, GALNT18, CDA, ETV6, LHFPL6, ELFN2, ABCG2, HOXB3, TUBG2, XIRP1, CENPK, HTT, APBB1, SNCA, OPALIN, CFTR, PLPP6, WAC, GASK1B, KLHL24, TRIM16, SPRED2, DGKH, ADGRF4, ADH1C, HLA-DQB1, ANGPTL7, SPC25, SLC24A2, KIF12, GPR173, JADE1, RMI1, SLC2A1, SFR1, ENPP6, GBP2, HLX, TMEM108, C1orf21, SIGLEC15, PRRX2, SLC39A3, VIT, STXBP5L, ZSCAN22, DNAJB1, TNNT1, FAM107A, CDKN2B, IPO9, RESF1, PRMT2, SEMA3B, LRRC56, CAPN2, CYTH1, BMP4, GSDMA, ID1, YAE1, MEOX2, RPL15, SLC25A25, MBD2, SCN2B, DDR1, SLC37A2, ST3GAL1, PDHA1, GYG1, INPP4A, TNFRSF13C, RGS11, METTL24, RAB28, PAX4, GATAD1, SIX2, CD151, DUSP1, PTGR2, RNF144B, EFCAB7, BGN, PMS2, USP24, COL5A1, CCL13, BCL9, ACTA2, ERFE, SLC25A22, SLC38A3, FETUB, MAGI3, RPTN, BCL6B, TOX, ATP4A, MUC5AC, OGA, ADAMTS5, DGAT2, DACT1, FOXO6, CDCP1, BMPER, EXTL2, CHORDC1, ZCCHC4, DCBLD2, KLF2, MRPL45, CCL5, PTGDR2, MAP4K4, NAPEPLD, SMIM1, COL15A1, SNX21, CREB5, SCN4B, SERTAD1, MECP2, CDK8, SFI1, TTPA, GRM1, WEE1, JUN, MGAM, CRACDL, PFKFB1, TTL, RALGPS1, VAT1, RCN2, ARHGDIG, TXNIP, SASS6, WHRN, COL1A2, CA3, KPNA2, LUM, TBX15, PRKAG3, CXCR4, CACNB3, C8orf89, ASNS, SERPINE1, ENDOU, OAZ2, BATF2, SNAI2, PTGR1, NRTN, METTL18, NRAP, DSTN, BAMBI, OR6K2, SLX4IP, SLC17A7, PGCKA1, TSR1, RGS7BP, CPNE4, INHBE, INTS11, CUZD1, SPINK4, MAGED2, IFIT1, UPB1, FGF6, GZMM, SLC22A1, ZNF148, NCAM1, COL1A1, TSLIG3B, GNG5, HIP1, MCRIP2, C12orf56, ERRFI1, SPEM2, TRIM66, POU3F2, EEF1A1, ARRDC2, LRP11, KLF4, ABCC9, KCNC1, CRYBB1, RRAD, IL24, PFKFB3, KCNJ6, TCF23, GPRIN1, SERPINB12, ACKR4, ITCH, PNMT, FSD1L, CELSR2, MMP23B, CDO1, SCUBE2, ENAH, PLA2G4E, SCN1A, FBLN2, HADHB, ARHGAP29, PLEK2, GPR50, PCNX2, PGBD1, CPOX, ACOT1, CHAC1, CCDC136, FEZ1, INTS3, ABTB2, PHYHIP, DNAJC1, GDF15, ARC, ZFP36, VEGFD, OR5T2, RASGEF1B, WDR47, PTGES, PHKG1, RASGEF1A, ITPRIPL1, CLDN5, TRIM47, CCT4, ATG13, P4HTM, BCL11B, RELL1, HTR1D, DRG2, ASNSD1, RHOU, ZKSCAN3, RUVBL1, FBXL16, TACO1, CENPT, GSTK1, LAD1, BACE2, TP63, ARL5A, EID1, ALOX5, SLIT3, ADAP1, TMEM266, NAA11, OR6C76, RPE65, USP53, GRIK2, CHPT1, CFAP298, ANKRA2, FAM124A, RASL11B, PANX1, ZNF385B, PCOLCE2, PTCHD3, KIF13A, KCNE4, CREBBP, KIF1B, FIG4, PPP4R4, ANGPTL2, RAPH1, LMO2, POT1, SMIM5, ENKUR, BAIAP2L1, CCL11, PLA2G12A, ANTXR1, THBS4, COL16A1, POFUT3, STARD3NL, SLC10A6, TCF15, EPPK1, WT1, DISP1, SESN1, IFITM5, GRIK5, MRPL21, TJP2, ZIC2, MYH14, CGREF1, PEX11A, TSR2, JMJD6, PITX3, DR1, HSD17B12, GPR3, EXO5, XAF1, PRKG2, PRNP, GPR22, AKAP13, EPB41L3, ST8SIA4, STAT3, ARFGAP1, CSTA, PRG3, CNOT2, SLC38A4, SLC36A2, HLA-DQA1, IRF1, MCC, DUSP4, MLYCD, CASQ1, PANK1, CMSS1, CD14, CRMP1, NXT2, RGS7, ARTN, TRIM44, ADAMTS2, MFN2, CFAP68, SRGAP2, TTC14, TBX3, HSPA1A, SPICE1, EDEM2, KALRN, ATG5, KCNIP3, SOWAHA, STAMBPL1, ABLIM3, MYLK4, SLC60A1, PYCR1, RTN4, THBS3, SHMT1, ALCAM, BCL6, ARFGAP3, ANKRD1, NGEF, TMEM37, EIF3G, ADM, PROB1, SNRPN, SLC9B1, APOD, SPATA20, TIMP1, FAM135B, ALDH1B1, RAB31, MYH6, SLC40A1, PLET1, PIK3IP1, UPP2, ASB6, OSR2, CAV1, FGL2, KLF13, PDE8A, SLMAP, KDM6B, POLR1E, SOX10, PSMB9, DNAI7, PTP4A1, MYL1, PPP1R3G, UCP3, LNX1, RALGAPA2, MIEF2, PLK2, TRMT13, DISP2, CARMIL1, RAD51B, FAH, UCHL1, MDN1, ZNF800, NKAIN2, S100A8, RAB33B, CYP1B1, SLC1A4, CILP, TGFB3, CXCL12, MYL4, DNAJA1, GADD45G, ZNF462, CCN5, ESRRG, GBA1, TMEM252, PDLIM2, TMEM176B, AQP5, CHODL, NUAK2, SETX, SF3A1, NAPB, FMO5, NSMCE2, AKAP12, LGI1, CIB3, ITGA11, KANK1, DLD, ADAMTS8, RIN1, SC5D, PARN, ADAMTS16, GCLM, PLP2, CNFN, TNIP1, RHOBTB1, TMCO1, EFEMP1, PDLIM5, OC90, IGFBP3, IDO1, SERINC4, RPIA, PLEKHO2, SLC35F1, KCNA1, IMPA2, POPDC3, GPCPD1, JPT1, CD200, SLC19A1, TIMP4, ATP5IF1, XRN1, NEURL3, CD83, CLIP3, PDGFRL, PRRG1, SORCS2, FLI1, TRIL, MEIG1, DPYSL3, TTR, CTSK, CD300C, PPM1B, ANO10, ATRNL1, MC3R, TDRD9, CXADR, SPMIP7, SUSD3, P2RY6, MVP, VWF, TMBIM1, SPATA16, MSC, AFAP1L2, BAIAP2, PTBP3, LTBP4, CCN2, SHISAL1, NOPCHAP1, COL14A1, BTG2, CARD14, GCN1, FIGN, CDKN1A, PLAUR, CHST1, EVI5, C22orf23, MYOM2, ATG101, SNAP91, METRN, PRELID3B, MUCL3, IER2, API5, ANKHD1, NR2C2, PSMB4, TAGLN, POLM, MATCAP1, CASTOR2, RHBDL1, FBXL3, FAM178B, NDST1, SHISA4, MRGPRE, DHDDS, LMAN1L, GRK5, RAD50, SERPINB4, BNC2, GEM, SFRP1, MTA3, CEP128, THRSP, PROM2, DOCK8, STARD6, SFTPB, MORC4, SLC38A2, ZDHHC2, TFCP2L1, MAT2A, TMEM43, TMCO6, IRF2BP2, ROPN1L, ME2, SLC16A6, RBM3, GIMAP4, LGR5, S100A9, KRT19, MYH7, ZNRF2, TEX55, IGF1R, SPATA31D4, GBP6, DLX2, GSG1L, PGGT1B, GSR, KLHL13, ITPKB, CALML3, SLC28A2, F3, FHIP1B, RCN3, ASXL3, RIBC2, THAP7, MYBPC2, NDRG4, TMEM245, GPR183, RABIF, NADK2, DPP8, CAVIN4, COMP, CALCR, PGM1, MICAL3, TRA2A, DNASE2B, SLCO1C1, KLHL6, DCTN4, IKBKE, MBD5, PCDH9, DEDD2, BAZ1A, CYTL1, RMND1, PATL2, DNAI4, IFI16, CDC14A, PHLDA3, RSBN1, PTPRO, DNAJC3, BICD1, ADAM23, TEAD4, MLLT11, KISS1R, MEF2A, MOSPD1, HNF1A, TTC39B, CATSPERQ, OR52M1, GPR35, CFD, SMC4, HIF3A, COBL, UBXN8, SERPINA12, DSP, IFT81, NUDT6, NAA16, HILPDA, SLC2A13, MPPED2, BDH1, NCK1, LRRCC1, CREBZF, HABP4, HLA-DMA, CIDEB, INKA2, STAT1, CADM4, BANP, FNIP2, UTRN, SULF1, SLC39A5, PRKAB2, COL5A3, MYL7, EGR2, CRISPLD1, PHACTR3, ZSWIM6, SLC1A1, P2RX6, KIRREL3, SHOX2, KYAT3, GAS6, KCNC4, NUAK1, MEOX1, CACNB1, VSTM2B, NPHS2, ANAPC7, RAB3IL1, PELI1, MAP3K6, CHST12, TTLL1, GFPT2, ECRG4, MTFR2, DOK7, PLOD2, NAPG, DDX19A, HLA-DRB5, DYNLT2, HERC4, SYNC, TGIF1, CEMIP, RFLNB, GNPTAB, UPF3B, INPP5J, ABI3, MIS18BP1, FAM117B, CDK5R2, CTU1, RPP25, PSMB8, FHL1, PLXNB1, CXCL2, IAH1, NTS, SPSB1, RPS9, ITGB5, SEC24A, CHN2, HSD11B1, ATP2A1, MXRA8, TRAM2, HSD17B11, SLC13A4, PANX2, ALDOB, TENT5B, MFAP5, PDLIM7, FRY, RAB11FIP2, HSP90AA1, FKBP5, STK17B, PENK, KIF1C, PLIN3, MLANA, SYNPO2L, RORB, CD74, SSTR3, PON2, ANGPTL4, DKK3, MEMO1, MYB, ADGRL2, ERGIC1, ARHGAP15, NAB2, ANKRD45, KLHDC3, STOML1, LRRC32, ZFP82, DNAJC9, GSPT1, REPS2, CAPG, INSL6, PNKD, PLA2G7, NOL8, CHST14, SERPINF1, TPD52L1, TSPAN17, BRPF1, BMF, PDE4B, MYOM1, KLF12, ZBTB16, SFTPA1, CD274, SIX3, SNRPB, TMEM150C, MTHFD2, SORBS2, TMEM130, P3H2, GALNT7, VEZT, PTPRN, PAMR1, OGFRL1, BAG1, CFAP69, HIF1A, TTN, CLIP1, LUZP1, CELA1, CDIN1, BLOC1S6, ITGB1, DAP, APLN, H1-2, CYB5R4, VCPIP1, MYO10, FAT4, SMCO1, AHSG, ITGB6
